Gene lists read by software from the paper's tables and supplementary files (Rummagene). Names were converted to human gene symbols, whatever the organism studied; row order is not kept.

Genes (13): FRZB, FZD10, FZD4, FZD7, FZD8, WIF1, WNT10A, WNT11, WNT16, WNT3, WNT6, WNT7A, WNT7B
Column: v1.xml-Table_1-Category

Paper: PMC8428188
